Paper: PMC6235928
Source: Rummagene, which extracts columns of genes from supplementary tables. Genes are given as human symbols even where the study used another organism, and not in the table's order.

Column: 41467_2018_7251_MOESM4_ESM.xlsx-Ubiquitin_E2_dID_with_APC-Gene_Name
Caption: Our results confirm that E2~dID enables UBE2C and APC/C-specific ubiquitination of CCNB**1**  Supplementary Data 1
Genes (1442): AAK1, AAMDC, AARS1, ABCE1, ABCF1, ABCF2, ABCF3, ABL2, ACAA2, ACACA, ACACB, ACADM, ACADVL, ACAT1, ACAT2, ACBD5, ACIN1, ACLY, ACO1, ACO2, ACSL4, ACTA2, ACTB, ACTN1, ACTN4, ACTR3, ADAR, ADH5, ADI1, ADK, ADNP, ADO, ADSS2, AFDN, AFF4, AGL, AGO3, AHCTF1, AHCY, AHCYL1, AHNAK, AHSA1, AIF1, AIFM1, AK2, AKAP13, AKAP17A, AKR1A1, AKR1B1, AKR7A2, ALDH18A1, ALDH7A1, ALDH9A1, ALDOA, ALYREF, ANAPC7, ANKFY1, ANKHD1, ANKK1, ANKRD17, ANLN, ANP32A, ANP32B, ANXA1, ANXA2, ANXA5, AP1B1, AP2B1, AP2M1, AP3B1, AP3D1, APEX1, API5, APOD, APPL1, APRT, ARCN1, ARF3, ARHGAP5, ARHGDIA, ARHGEF1, ARIH1, ARPC1B, ARPC2, ARPC3, ASB17, ASCC3, ASH1L, ASNS, ASPM, ASS1, ATP4A, ATP5F1A, ATP6V1A, ATP6V1C1, ATXN10, ATXN2, ATXN2L, AURKA, AURKB, BAG1, BAG3, BAIAP2, BASP1, BAZ1B, BCLAF1, BIRC2, BIRC6, BLK, BLTP3A, BLVRA, BPTF, BRAP, BRD2, BRD4, BTF3, BUB1B, BUB3, BUD31, BZW1, BZW2, C2orf42, C4BPA, C5orf24, C9orf78, CACTIN, CACYBP, CAD, CALD1, CALM1, CALR, CALU, CAMSAP2, CAND1, CAP1, CAPG, CAPN2, CAPRIN1, CARS2, CAST, CAVIN1, CBR1, CBR3, CBX3, CBX5, CC2D1A, CCAR1, CCDC124, CCDC137, CCDC43, CCDC50, CCDC59, CCDC86, CCDC88A, CCNA2, CCNB1, CCNB2, CCSER2, CCT2, CCT3, CCT4, CCT5, CCT6A, CCT7, CCT8, CD2AP, CDC20, CDC23, CDC26, CDC27, CDC34, CDC37, CDC42BPA, CDC5L, CDC73, CDCA3, CDCA5, CDK1, CDK11B, CDK12, CDK2, CDSN, CDT1, CENPE, CENPF, CEP170, CEP290, CEP83, CFHR5, CFL1, CHAF1A, CHAF1B, CHAMP1, CHD4, CHD8, CHERP, CHID1, CHMP1B, CHMP4B, CHORDC1, CHTOP, CIAO1, CIAPIN1, CIT, CKAP2, CKAP2L, CKAP5, CKS2, CLASP1, CLASP2, CLIC1, CLIP1, CLTC, CMSS1, CMTR1, CMYA5, CNBP, CNOT12, COA6, COBLL1, COIL, COL12A1, COL6A3, COL6A6, COPA, COPB1, COPG1, COPG2, COPS2, CORO1C, COTL1, CPNE1, CPS1, CPSF6, CPSF7, CRABP2, CRIP1, CRIP2, CRNKL1, CS, CSDE1, CSE1L, CSK, CSNK1A1, CSRP1, CSRP2, CSTF3, CTCF, CTNNA1, CTNNBL1, CTNND1, CTPS1, CTTN, CTTNBP2NL, CUL1, CUL2, CUL3, CUL4A, CUX1, CWF19L1, CWF19L2, CYCS, DAB2, DAP3, DAZAP1, DBT, DCAF1, DCD, DCUN1D1, DDB2, DDT, DDX1, DDX17, DDX18, DDX19A, DDX21, DDX23, DDX28, DDX39A, DDX3X, DDX42, DDX46, DDX47, DDX5, DDX50, DDX55, DDX6, DEK, DEPDC1, DEPDC1B, DGCR8, DHRS11, DHRS4, DHX15, DHX16, DHX29, DHX36, DHX37, DHX38, DHX57, DHX8, DHX9, DIABLO, DIAPH1, DIAPH3, DIDO1, DIMT1, DIP2B, DIS3, DKC1, DLD, DLGAP5, DNAAF10, DNAJA1, DNAJA2, DNAJB1, DNAJC2, DNAJC7, DNAJC8, DNAJC9, DNM1L, DNM2, DNMT1, DOCK7, DPYSL2, DRG1, DRG2, DSC1, DSG1, DSP, DSTN, DTX3L, DUS1L, DYNC1H1, DYNLL1, ECH1, ECHS1, ECI2, ECPAS, ECT2, EDC3, EDF1, EEF1A1, EEF1B2, EEF1D, EEF1G, EEF2, EFHD2, EFTUD2, EGF, EGLN1, EHD2, EHD3, EIF1AY, EIF1B, EIF2A, EIF2AK2, EIF2B1, EIF2B4, EIF2S2, EIF2S3, EIF3A, EIF3B, EIF3CL, EIF3D, EIF3G, EIF3J, EIF3L, EIF4A1, EIF4A2, EIF4A3, EIF4B, EIF4E, EIF4G1, EIF4G2, EIF4G3, EIF4H, EIF5, EIF5A, EIF5B, ELAC2, ELAVL1, ELOA, ELP1, EMG1, EML2, EML4, ENAH, ENO1, ENSA, EPB41L2, EPRS1, EPS8L2, ERC1, ERCC5, ERCC6, ERCC6L, ERP29, ERP44, ESPL1, ETF1, ETFA, EVI2A, EWSR1, EZR, FAF1, FAM50A, FANCD2, FANCI, FARSA, FARSB, FASN, FASTKD4, FAU, FBL, FBXO5, FDPS, FEN1, FERMT2, FH, FHL1, FKBP15, FKBP3, FKBP4, FKBP5, FLG2, FLNA, FLNB, FLYWCH2, FMR1, FRG1, FSCN1, FTO, FTSJ3, FUBP1, FUS, FXR1, FXR2, FYCO1, G3BP1, G3BP2, G6PD, GAD1, GANAB, GAPDH, GAPVD1, GART, GCC2, GCDH, GCN1, GDI2, GEMIN5, GET3, GFPT1, GIGYF2, GLOD4, GLRX3, GLS, GLUD1, GMDS, GMNN, GMPS, GNL1, GNL3L, GOLGA2, GOLGA3, GOLGA4, GPI, GRSF1, GSPT1, GSTK1, GSTO1, GTF2E2, GTF2F1, GTF2F2, GTF2I, GTPBP4, GYS1, H1-10, H1-3, H2BC11, H3C1, H4C1, HADH, HADHA, HADHB, HARS1, HBA1, HBS1L, HCFC1, HDAC6, HDGF, HDGFL2, HDLBP, HECTD1, HELLS, HERC4, HEXB, HGS, HINT1, HK2, HLTF, HMCN1, HMGB1, HMGB2, HMGCS1, HMGN1, HMGN2, HMGN3, HMGN5, HMMR, HNRNPA0, HNRNPA1, HNRNPA2B1, HNRNPA3, HNRNPAB, HNRNPD, HNRNPDL, HNRNPF, HNRNPH1, HNRNPH3, HNRNPK, HNRNPL, HNRNPM, HNRNPR, HNRNPU, HNRNPUL1, HPD, HSD17B10, HSD17B4, HSDL2, HSP90AA1, HSP90AB1, HSP90B1, HSPA1B, HSPA4, HSPA4L, HSPA5, HSPA8, HSPA9, HSPB1, HSPD1, HSPE1, HSPH1, HTATSF1, HTRA2, HUWE1, HYOU1, IARS1, IARS2, IDE, IDH1, IDI1, IFI16, IFNA10, IFT70A, IGBP1, IK, IL10, IL12B, ILF3, ILKAP, IMPDH2, INTS3, IPO5, IQGAP1, IRF2BP2, JPT1, JPT2, KALRN, KARS1, KATNBL1, KDM2A, KHDRBS1, KHSRP, KIF11, KIF18A, KIF18B, KIF20A, KIF21A, KIF22, KIF23, KIF2A, KIF2C, KIF4A, KIF5B, KIFBP, KIFC1, KIN, KIRREL3, KLC1, KNTC1, KPNA2, KPNA3, KPNB1, KRI1, KRR1, KRT1, KRT14, KRT17, KRT18, KRT2, KRT5, KRT77, KRT8, KRT9, KYNU, LANCL1, LARP1, LARP4, LARS1, LASP1, LDHA, LDHB, LGALS4, LIG1, LIMA1, LIMCH1, LMAN1, LMNA, LMO7, LONP1, LPP, LRPAP1, LRPPRC, LRRFIP1, LRTM3, LSM14A, LSM14B, LSM4, LUC7L, LUC7L2, LUC7L3, MACF1, MADD, MAEA, MAGED2, MANF, MAP1S, MAP2K2, MAP2K3, MAP4, MAP7, MAP7D3, MAPK1, MAPKAPK2, MAPRE1, MARCKS, MASTL, MAT2A, MATR3, MAZ, MCAT, MCCC1, MCCC2, MCM2, MCM3, MCM4, MCM5, MCM6, MCM7, MCRIP2, MCTS1, MDH1, MDH2, MESD, METAP1, METAP2, METTL13, METTL15, METTL2B, MFAP1, MICU1, MICU2, MIF, MKI67, MKLN1, MLLT1, MNAT1, MOB1B, MORF4L1, MORF4L2, MPG, MPHOSPH10, MPP7, MRM3, MRPL14, MRPL15, MRPL16, MRPL3, MRPS31, MRPS35, MRPS7, MRRF, MRTO4, MSH2, MSH6, MSN, MT1X, MT2A, MTA2, MTHFD1, MTMR10, MTPAP, MTR, MTREX, MTRR, MYH9, MYL12B, MYL6, MYO1C, MYO1E, MYO6, MYPN, NAA15, NAA16, NACA, NALCN, NAMPT, NAP1L1, NAP1L4, NARS1, NASP, NAV2, NBEAL1, NCAPD2, NCAPG, NCBP1, NCK1, NCOA7, NDC80, NDRG3, NDUFS2, NEFL, NEK2, NEK7, NELFE, NEMF, NEU3, NF2, NFATC2IP, NHP2, NHSL3, NIBAN2, NIFK, NIPBL, NLRC3, NME1, NMT1, NNMT, NOA1, NOAZFP, NOLC1, NONO, NOP14, NOP58, NOSIP, NPEPPS, NPLOC4, NPM1, NRK, NSRP1, NSUN2, NSUN5, NT5C2, NTHL1, NUCB2, NUCKS1, NUCLEOLIN, NUDC, NUDT21, NUF2, NUFIP2, NUP153, NUP155, NUP214, NUP50, NUP98, NUSAP1, NXF1, OCIAD2, OGFR, OLA1, OPA1, OSBP, OTUB1, OTUD4, OTUD7B, OTULIN, OXCT1, OXGR1, P4HB, PA2G4, PABPC1, PABPC4, PAFAH1B1, PAICS, PAK1IP1, PAK2, PAK4, PALLD, PAPSS2, PARD3, PARP1, PARP2, PATJ, PAWR, PBK, PBX1, PC, PCBP1, PCBP2, PCCA, PCF11, PCLAF, PCMT1, PCNA, PCNP, PDAP1, PDCD4, PDCD6, PDCD6IP, PDHA1, PDHB, PDIA3, PDIA4, PDIA6, PDLIM1, PDLIM5, PDS5A, PDS5B, PDXDC1, PEA15, PEBP1, PELO, PES1, PFAS, PFKM, PFKP, PFN1, PGAM1, PGAP1, PGD, PGK1, PGLS, PGM1, PHF3, PHF5A, PHF6, PHGDH, PHLDB1, PI4KB, PIK3C2A, PIK3C2B, PIK3R4, PIMREG, PIN4, PIWIL2, PJA2, PKM, PKN2, PLAA, PLCB3, PLEC, PLIN3, PLIN4, PLK1, PLOD1, PLRG1, PLS3, PMPCB, PNISR, PNN, PNO1, PNP, POGLUT1, POLA1, POLD3, POLDIP3, POLR1E, POLR1G, POLRMT, POP1, PPA1, PPIA, PPIB, PPID, PPIF, PPIG, PPIL4, PPIP5K2, PPM1G, PPME1, PPP1CA, PPP1R12A, PPP1R13L, PPP2CB, PPP2R2D, PPP2R5D, PPP3CA, PPP5C, PQBP1, PRAF2, PRC1, PRCC, PRDX1, PRDX2, PRDX3, PRDX4, PRDX5, PRDX6, PRKCSH, PRKDC, PRMT1, PRMT3, PRMT5, PRORP, PRP4K, PRPF3, PRPF31, PRPF38A, PRPF38B, PRPF4, PRPF40A, PRPF8, PRPS1, PRPSAP2, PRRC2A, PRRC2B, PRRC2C, PRTFDC1, PSAP, PSIP1, PSMA4, PSMA6, PSMA7, PSMB7, PSMC3, PSMC5, PSMD1, PSMD11, PSMD12, PSMD2, PSMD4, PSME1, PSME2, PSME4, PSPC1, PTBP1, PTGES2, PTGES3, PTGR1, PTMA, PTMS, PTP4A1, PTRH1, PTTG1, PTTG2, PUF60, PUS1, PUS7, PYM1, PYROXD1, RAB15, RABGAP1, RABGEF1, RAC2, RACGAP1, RACK1, RAI14, RAN, RANBP1, RANBP2, RANGAP1, RAPH1, RARS1, RASSF9, RBBP7, RBBP9, RBM12, RBM14, RBM15, RBM25, RBM26, RBM27, RBM33, RBM39, RBM4, RBMX, RCC1, RCC2, RCN1, RDX, RECQL, REPIN1, RFC1, RFC3, RFX1, RIMKLB, RNF113A, RNF20, RNF213, RNF25, RNF40, RNH1, RNPS1, ROCK2, ROS1, RPA1, RPA2, RPAP3, RPL10, RPL10A, RPL11, RPL12, RPL13, RPL13A, RPL14, RPL15, RPL17, RPL18, RPL18A, RPL19, RPL21, RPL22, RPL23, RPL23A, RPL24, RPL26, RPL27, RPL27A, RPL28, RPL29, RPL3, RPL30, RPL31, RPL32, RPL34, RPL35, RPL35A, RPL36, RPL36A, RPL37A, RPL4, RPL5, RPL6, RPL7, RPL7A, RPL8, RPL9, RPP30, RPRD1A, RPS10, RPS11, RPS12, RPS13, RPS14, RPS15, RPS15A, RPS16, RPS18, RPS19, RPS2, RPS20, RPS23, RPS24, RPS25, RPS26, RPS27A, RPS28, RPS3, RPS3A, RPS4X, RPS5, RPS6, RPS6KA3, RPS7, RPS8, RPS9, RRBP1, RRM1, RRP1, RSL1D1, RTCB, RTF1, RTKN, RTRAF, RXRB, RYR1, S100A11, S100A13, S100A16, S100A4, S100A8, S100A9, S100P, SAFB2, SARNP, SART1, SART3, SASS6, SBDS, SBNO1, SCAF11, SDHA, SEC23A, SEC23IP, SEC31A, SEPTIN6, SEPTIN7, SEPTIN9, SERBP1, SERPINB1, SERPINB12, SERPINH1, SETSIP, SF1, SF3A1, SF3B1, SF3B2, SF3B3, SFPQ, SGO2, SH2D4A, SH3GL1, SH3PXD2B, SHMT2, SHTN1, SIL1, SIN3A, SLC12A2, SLC25A43, SLC25A5, SLC26A9, SLC4A1AP, SLF2, SLFN5, SLIRP, SLK, SLTM, SMAP1, SMARCA4, SMARCA5, SMARCC2, SMC1A, SMC2, SMC3, SMC4, SMC6, SMCHD1, SMNDC1, SMOC1, SMU1, SNAP91, SND1, SNRNP200, SNRNP40, SNRNP70, SNRPA1, SNRPD1, SNRPD3, SNU13, SNUPN, SNW1, SNX1, SNX2, SNX27, SNX6, SORBS2, SOX30, SPAG7, SPAG9, SPART, SPATS2, SPECC1, SPEN, SPIN1, SPTAN1, SPTBN1, SQSTM1, SREK1, SRGAP1, SRP14, SRP72, SRP9, SRPK1, SRRM1, SRRM2, SRRT, SRSF1, SRSF11, SRSF2, SRSF3, SRSF4, SRSF6, SRSF7, SSB, SSBP1, ST13, STAG2, STAT1, STAT3, STAT4, STEEP1, STIP1, STK10, STK24, STK26, STMN2, STON2, STRAP, STXBP1, SUB1, SUGP1, SUGT1, SUMO3, SUPT5H, SUPT6H, SUPV3L1, SYAP1, SYMPK, SYNCRIP, SYTL2, TACC2, TACC3, TAF15, TAGLN, TAGLN2, TANC1, TAOK3, TARDBP, TARS1, TBC1D10B, TBC1D15, TBC1D9, TBCD, TBCE, TCAF1, TCEA1, TCERG1, TCF25, TCOF1, TCP1, TDRD15, TDRD3, TES, TFB1M, TFB2M, TFIP11, THADA, THOC2, THRAP3, THYN1, TJP1, TJP2, TK1, TKFC, TKT, TLN1, TLN2, TMOD3, TMPO, TMSB10, TMSB4X, TNIK, TNPO1, TOMM34, TPI1, TPM2, TPP2, TPR, TPT1, TPX2, TRA2A, TRA2B, TRAP1, TRAPPC4, TRAPPC5, TRIM25, TRIM28, TRIP13, TRIR, TRMT1, TRMT10C, TROAP, TRPM2, TSFM, TSLIG3A, TSNAX, TSR1, TTC27, TTC9C, TTK, TTN, TUBA1A, TUBA1C, TUBA4A, TUBB, TUBB3, TUBB4B, TUBB6, TUFM, TUT7, TWF1, TWF2, TXLNA, TXLNG, TXN, TXNDC12, TXNDC17, TXNDC5, TXNRD1, TYMP, TYW5, U2AF1, U2AF2, U2SURP, UACA, UBA1, UBA6, UBAP2, UBAP2L, UBASH3B, UBE2A, UBE2C, UBE2D1, UBE2D2, UBE2D3, UBE2D4, UBE2E1, UBE2E2, UBE2E3, UBE2G1, UBE2I, UBE2K, UBE2L3, UBE2M, UBE2N, UBE2NL, UBE2O, UBE2R2, UBE2S, UBE2T, UBE2Z, UBE3A, UBFD1, UBR2, UBR4, UCHL3, UFD1, UFM1, UGDH, UGGT1, UNC45A, UPF1, UPF2, UPF3B, USP10, USP13, USP14, USP15, USP16, USP19, USP24, USP3, USP34, USP39, USP4, USP47, USP5, USP7, USP8, USP9X, UTP18, UTRN, VARS1, VCL, VCP, VDAC2, VDAC3, VIM, VPS35, VWA5A, VWA7, VWA8, WAC, WAPL, WARS1, WBP11, WDR1, WDR11, WDR33, WDR44, WDR45B, WDR48, WDR7, WDR70, WDR75, WDR76, WDR82, XPO1, XPO5, XPOT, XRCC5, XRCC6, XRN1, XRN2, YARS1, YARS2, YBX1, YLPM1, YWHAB, YWHAE, YWHAG, YWHAQ, YWHAZ, YY1, ZBTB20, ZC2HC1A, ZC3H11A, ZC3H14, ZC3H15, ZC3H18, ZC3H4, ZC3H8, ZCCHC2, ZEB1, ZFC3H1, ZFP91, ZFR, ZNF146, ZNF207, ZNF445, ZNF629, ZNF638, ZNF66, ZNF787, ZNF821, ZRANB2, ZSWIM7, ZYG11B, ZYX

Column: 41467_2018_7251_MOESM4_ESM.xlsx-Identified_candidates-Gene_Name
Caption: Our results confirm that E2~dID enables UBE2C and APC/C-specific ubiquitination of CCNB**1**  Supplementary Data 1
Genes (10): CCNB1, CCNB2, CDC20, CDC26, CDT1, ECT2, KIF18B, PCLAF, PTTG1, PTTG2

Column: 41467_2018_7251_MOESM5_ESM.xlsx-curated_mitotic_substrates_53-Unnamed_7; 41467_2018_7251_MOESM5_ESM.xlsx-Sensitivity_Specificty-Genename; 41467_2018_7251_MOESM5_ESM.xlsx-Sensitivity_Specificty_no_NA-Gene_name
Caption: Our results confirm that E**2**  Supplementary Data 2
Genes (52): ANLN, AURKA, AURKB, BARD1, BCL2L11, BUB1, BUB1B, CCNA2, CCNB1, CCNB2, CDC20, CDC25A, CDC25B, CDCA3, CDR2, CDT1, CENPF, CKAP2, CKAP2L, DLGAP5, ECT2, ERBB4, FAN1, FOXM1, GMNN, GTSE1, HECW2, HMMR, KIF11, KIF18A, KIF22, KIFC1, MCL1, NDC80, NEK2, NINL, NUSAP1, PCLAF, PIMREG, PLK1, PTTG1, PTTG2, SASS6, SGO1, STIL, TEX14, TK1, TPX2, TTK, UIMC1, USP37, ZC3HC1
